Paper: PMC8078730 (part 1 of 2)
Gene lists read by software from the paper's tables and supplementary files (Rummagene). Names were converted to human gene symbols, whatever the organism studied; row order is not kept.

Column: NIHMS1693706-supplement-5.xlsx-table4_common_AS_events-Unnamed_7
Caption: all 3 LUC7-like proteins is to repress splicing of the included introns (Figure 4E; **Table S4**)
Genes (33): SORCS1 RCHY1 CAPRIN2 STAC3 CEP44 RESF1 ZNF655 CLK1 MAPK12 PLEKHH3 ZNF518B PRRC2B ARPC4 NABP1 CYRIB MTRR LUC7L CEP57L1 SPINT1 LPCAT4 NSD2 MYCL FAM193B INF2 IMMP2L PTH2R UBA52 ZNF276 MCM3 GYPE R3HDM2 RNASEH1 ALDH16A1

Column: NIHMS1693706-supplement-4.xlsx-LUC7L_Sig_AS_Events-geneSymbol
Caption: 1,535 dysregulated AS events, respectively (|ΔPSI| ≥ 10%; q value ≤ 0.05) (Figures 4B–4D; **Table S3**)
Genes (200): CFLAR CCNB1IP1 OCEL1 PICALM NRG4 INF2 SNRPA1 CCT8 TIMM10B GGT7 GNPTAB ENTPD6 METTL23 MTMR2 BKGD LETMD1 USP15 RFC5 FAM13A PACS2 ARHGAP5 APLP2 FLVCR2 PARPBP HEXD CLOCK TPGS2 QTGAL PPP1R12A SBF1 SMIM11 AKR1A1 KIFC2 PMM2 NR1H3 TREX2 EIF4A2 EDEM2 IMMP2L SPG11 SKP2 DAB1 DBNL ZNF317 FUBP1 PDXDC1 POLH ACCS TAL1 DRG1 SMAP2 SH2D3A OLA1 DRICH1 SNX14 HSPA14 UFC1 SDCCAG8 ATF7IP2 FYRD1 GOSR2 POLR1A TSNARE1 CEP295 MCRS1 CDK16 ATF4 HNRNPM SWAP70 TARS2 ZNF286A STAT6 CBR4 INTS14 AHI1 TRAPPC2 STARD4 DIS3 WDR70 ALDOA LCORL INTS2 EPB41 CEP95 FKBP7 ASAH2B ALDH16A1 OXA1L XRRA1 LRR1 RETREG3 DOCK6 MAP3K4 GSK3A SLCO4A1 LIN9 GRAP2 SPEG ZNF219 XRN1 POLA1 PCK2 WWP2 CLK1 FBXL12 LUC7L TJP1 UBFD1 LRRC75B MIGA1 OGFOD2 PPP1R35 SPACDR PELP1 RESF1 FNBP4 RSU1 ZNF263 RASSF5 EME1 AZIN1 COA1 UCHL5 CCDC78 DCUN1D4 KLC1 NDUFS1 LAMP2 DDIT3 LIMD1 HDAC11 PIGT WRAP73 CCDC66 MATR3 APTX SRSF11 SUPT20H SLC25A36 ITPA ASCC1 PACRGL HM13 EGFL7 POLR3G SLC2A8 NEK1 NAPB LARS2 KCNE5 TAF6 STAC3 ZNF324 IFRD2 FAM193B FBXW10B VPS13A ERI2 DMTN PPM1B CTRL PFDN5 RFX7 INTS11 EXOG SMARCAL1 SLC37A4 LTBP4 C1D MSTO1 LARP1B PCGF2 CXXC1 ANO6 NSD2 MPST HMBS SLC29A1 MIF4GD COPS3 SPIDR ARPC4 KMT5A CARMIL2 SAFB2 LPCAT4 ATG12 INVS FGF13 ZSCAN21 NFAT5 ZNF146 ZDHHC16 ARPP19 VPS39 SLC25A23 PRR13 CFH SETD6 TPCN2

Column: NIHMS1693706-supplement-4.xlsx-LUC7L2_Sig_AS_Events-geneSymbol
Caption: 1,535 dysregulated AS events, respectively (|ΔPSI| ≥ 10%; q value ≤ 0.05) (Figures 4B–4D; **Table S3**)
Genes (238): RESF1 NEBL TRAPPC2 CCT8 IL17RC LARS2 MKI67 LUC7L ROR2 EGFL7 AKAP8L BCL2L2 COQ6 MTRR QTGAL IFRD2 PACRGL SDHAF3 UPF1 PAK1 ERI2 LEPR GDPD3 VMA22 ICAM4 SENP1 FERRY3 ZFP1 NIPA2 SLCO4A1 AKIP1 PI4KB MDN1 AK1 PDLIM2 RPS11 SLC25A36 CTIF OTUD5 NSD2 C2orf42 PSME3IP1 SLC23A2 RHOT2 CLK1 TRAPPC9 INF2 SELENON TACC3 SKA1 MRPL22 G3BP2 COX6B2 ADPGK IGF1 TMEM141 CAMTA1 LAMP2 PCOLCE FBRS METAP1 INTS12 CALU GTSE1 BRAT1 CFH ZNF75D SLC25A19 HMG20B XPNPEP1 CEBPZOS UBR1 FBXW9 PPFIBP1 UBE3A CLOCK MON2 ASAP2 ATXN2L ING4 ZSWIM7 DTNBP1 HMCES ZDHHC16 NEK1 TRIM11 TM6SF1 EWSR1 BRD2 ENC1 SLC41A1 ZNF28 CPT1B GABRE MCM9 PRPF38B TTC12 HAGHL CDC42SE1 SPMIP3 GIT2 GSTT1 ROGDI E2F4 GRWD1 CCDC25 DDIAS LEMD2 RSU1 ISYNA1 BTNL9 VAPA COMTD1 SNX14 CASP8 AIFM3 ICE2 SLC9D1 ITGB1BP1 C9orf72 ARPC4 XRCC3 HMGN2 EDEM2 ZFP14 CCDC78 SNRPA1 RALY LIN9 GGT7 ALDH16A1 QSOX2 CYP4V2 APOL2 DMTN ATG16L2 METTL4 VEGFB TRMT10B BRF1 SIMC1 FAM193B IMMP2L C9 ATP11B TTC3 RABEPK MCOLN1 UBC FANCI AKR1A1 ASPRV1 RER1 C2CD3 ZDHHC11 ALKBH3 TESMIN FBXL8 UBD TRUB1 CS NSRP1 SLC25A23 HDAC11 SCN9A LCA5L TRABD RBM6 TPM3 TTL UFC1 MRI1 ZNF746 TRNAU1AP DPY19L4 VPS13A IFTAP ZNF600 TMEM126A SEC31A RBM38 XPO6 METTL26 LPCAT4 PRKRIP1 ILKAP PTPN9 PRRG1 OGT UBE2V1 LETMD1 USF2 RPS7 EIF4G3 NUP214 WDPCP CYRIB USP37 RPLP0 AP2A2 NDUFAF6 TCF3 TRIM5 ZNF664 PPP4R3A GTPBP10 BRD10 ACLY ZNF595 LYSET FYRD1 FDPS FTH1 SETD4 GGPS1 FANCL SKA2 GOLIM4 NUP54 STUB1 ACAP3 NAA60 NOP53 SLC66A3 MED14 HSPA14 STAC3 ODF2L ARPP19 DCP2 RPL13 HNRNPH3 ORAI2 SMYD5 ANK1 ENY2 RELCH GTF3C1

Column: NIHMS1693706-supplement-4.xlsx-LUC7L3_Sig_AS_Events-geneSymbol
Caption: 1,535 dysregulated AS events, respectively (|ΔPSI| ≥ 10%; q value ≤ 0.05) (Figures 4B–4D; **Table S3**)
Genes (322): RACK1 SFXN5 SDCCAG8 AASDH ZNF324 ZSWIM7 ISYNA1 EIF4A2 XRN1 TSNARE1 MAP3K3 BRD8 GDAP2 STARD4 MAU2 DERL3 TSEN15 SUPT20H UCHL5 LPCAT4 PPARGC1B FBXW10B LARP4 CDC42BPA AAR2 SELENON RAD54L RESF1 ASPRV1 HAGHL SENP6 ENTPD6 PACRGL ABCB10 AGPAT1 DLG1 ASXL2 DCTN3 SLC2A8 ERAP2 LBR LRRC75B MSTO1 SPG11 RUSC1 HMGN1 PPP2R1B MLST8 GRAP2 URI1 OGT RPTOR TIMM8B STAC3 KANTR SOS1 TPD52L1 ALDH16A1 RELL2 CCDC150 TAF5L RASSF5 STK25 LEMD2 WHAMM SH2D3A MRPL48 FN1 TM6SF1 FYRD1 STRIP1 FOXRED1 ATXN2L DHX30 DCUN1D4 SLC37A4 TPCN2 KIFC3 GUF1 KIAA1958 ABCC4 APLP2 TMC5 RFC5 ZNF518A KIFC2 GPRASP3 PAXX ILKAP ACSL3 BKGD FNBP4 TAL1 SPOP ORMDL3 YIPF1 RPS9 ANXA2 WARS1 STAU1 SENP5 SLC25A36 TRMT10B BBIP1 WDR70 PHOSPHO2 APLF EXOSC9 APTX ITPR1 PIP5K1B PRAME ZDHHC16 EIF2AK2 CIP2A NUP214 TMEM141 OTUD5 HNMT INVS VILL SLC2A14 ZNF391 SMG6 ZNF195 TKFC RNF157 MTMR2 INPP5K ATF7IP2 CARD8 NSD2 TSLIG1 FBXL12 NCAPH2 CRADD MYO19 DNM1L AIFM3 VEGFA NIPA2 CHCHD7 PAPOLA JOSD1 TSPAN32 SLC25A19 DDX52 POMT1 ERCC1 CRACR2A AKR1A1 CREM GSDMB DGCR6L SNX11 PLEKHB2 MROH6 SCARB1 BCLAF1 TMEM131 FBXL3 PARL MON2 ZFAND1 RABGGTA MAP3K14 INO80E DUS2 PIGP COA1 FIBP COPS3 TECR USP15 DEF8 AP5S1 FBXO44 COX6B2 CENPK CPT1B PRR13 ATG7 PTPN9 PRKRIP1 SMTN TRMT10A VEGFB ANKRD10 STAR FAM13A RPAIN ECPAS TAF6 RETREG3 PXK SP100 CYB5R2 EAF1 ARL15 SART3 SPIDR MAD1L1 MED15 MIOS TCF3 TMEM129 FTH1 NUDT17 VWA5A CAMTA1 SP140 DCST1 PIN1 ICE2 ARMC10 MYL6B MAGOH FLVCR2 INTS12 TRABD UAP1 TMEM168 GRHPR MFF LETMD1 LRRFIP2 ANKHD1 CEP95 DRC5 IRF3 MARK2 CSMD1 RITA1 ZNF655 DOCK6 MATR3 GTSE1 NSL1 ZNF638 ARPC4 GGT7 CDC14B TIMM10B MAPRE3 PIP5K1C GABRE USP48 ZNF30 TBC1D28 CLK1 EPB41 IQSEC1 DGKE RXYLT1 TBCK RHOT2 FGF13 NLN WNK1 PDLIM2 TMX2 LTBP4 DIS3 PPP6R3 ROR2 C4orf36 PDS5A UBASH3A TJAP1 NSUN5 RBM47 GGPS1 ERBB2 AKT2 TBC1D32 TMUB2 AGAP3 HELQ MLF1 MACROH2A1 TMEM98 PYM1 KRT17 PICALM NDRG2 FDPS CD37 INF2 IMMP2L P3H4 RCC1L ERBB3 PPM1K RBM39 LAMB1 METTL23 POLR3G LUC7L MAEA TJP1 MTMR1 CCDC78 MCRS1 RPRD2 SRRM1 KMT5A SF3A2 ZNF664 FAM193B SCPEP1 TMEM14B GPX4 KAT2B SKIC3 SMIM11 DHRS11 PRKAA1 F12 AGTRAP EGFL7 ATG12 OSBPL5

Column: NIHMS1693706-supplement-2.xlsx-LUC7L_Co-IP_Mass_Spectrometry-SYMBOL
Caption: wild-type (WT) control in both replicates for LUC7L, LUC7L2, and LUC7L3, respectively (Figure 1D; **Table S1**)
Genes (1268): YTHDC1 CPSF4 XRCC6 VIM MPHOSPH10 NDUFS1 SMARCE1 H2BC11 H2BC18 SEC61A1 ECSIT MGA AURKC GPAA1 ANKRD12 MTF2 ZNF326 CAND1 H2AZ1 ACAD9 RPL21 IGF2BP3 BUB3 PKM EIF6 RAP1B FLNC SUV39H2 CDC23 EIF3E PWP1 ALDH18A1 TNPO3 CDK1 SFXN4 GTF3C3 COPB1 RPL31 XRCC5 HSP90AB1 USP39 AVL9 INCENP SMARCD2 RNF2 FANCD2 TUBB SLC1A5 TP53BP1 TOR4A RSF1 CDK5RAP3 KIF5C ZNF800 CSNK2B CEBPZ DDX54 RPS9 MDH2 PRPF31 NPM3 PBRM1 NOL7 PCBP1 FLNA MRPS2 CTDSPL2 JAKMIP1 DNAJC9 SSR4 CTCF NUP98 AGL DDX23 SMC4 RO60 TOR1AIP1 RPS7 MGST3 RPLP1 DDX1 TASOR PDS5A NOM1 MYH10 PES1 FIP1L1 PHB2 CDC45 PPP1CA DGAT1 RPS13 RPS15 THOC1 SMARCA4 CCDC47 GTF3C1 SPC24 DNM2 H2BC17 MAGEC1 MRPL3 KRT8 DDX10 NRF1 H2AX CCT8 RBM14 AATF CHD4 RTTN LMNB1 NUP107 SLC5A7 MRPS9 NOP10 SPATA31E1 RRP7A SUPT5H MRPL28 SEH1L PPIE ABT1 CIZ1 GRWD1 HNRNPDL CSDE1 CFAP20 BABAM2 BAG2 KEAP1 IMP4 PABPN1 RMDN3 INTS11 REPIN1 RCL1 FARSA SRSF8 SCAF1 EHD1 MRPS31 ESS2 DCAF1 RRP1 RABL3 CWC22 PPP1CB DDX17 RBMXL1 EEF2 NOL6 HNRNPUL2 HMG20A SDAD1 SDHA SRRM2 AGPAT5 MRPL2 PHB1 MTA2 RBBP5 GTF2H1 HSP90B1 ARIH1 RRP1B MYO1D RPS6 UQCRFS1 POLR2H HEATR1 MAK16 MRPL9 SMARCA2 ANAPC1 AFG3L2 ASNS APOBEC3B RBM34 H1-3 FLOT1 AURKB PDS5B WDR75 ANAPC4 SLC25A6 HNRNPA1L2 MLLT1 HBG2 MBD3 DBN1 SUGP2 SLC25A1 WBP11 KIF22 RCOR1 AHNAK RCC2 MCM5 SNRPN POLR2G U2SURP ZNF845 EMD TIMELESS RAD18 ATP6V0D1 VPS72 GTPBP4 HNRNPH3 RPS23 MYBBP1A KPNB1 NUP210 CLK2 CLTC SLC7A5 GCN1 ZFR SLC2A1 WDR33 SLC25A5 MRE11 EFTUD2 EP400 TCP1 MCM2 GEMIN4 UFL1 NSUN2 LMNB2 TIMM44 RPL35 CDK9 SET TUBA4A CD2BP2 DHX35 PYCR2 PRSS3 ZCCHC8 NUP153 MRPL19 ATP5MF RPS18 TOMM22 SNRNP40 RAD23B CBX1 RNPC3 UTP18 PKP3 CSNK2A1 LUC7L3 H1-5 LAS1L BAZ1B NPM1 G3BP2 FASTKD4 RPL29 TMPO NCBP3 PHKA2 PRPF8 NOC2L MRPS22 PAK1IP1 SRSF6 ZFP91 KDM1A PRPF4 NVL SNRPE TAF15 UTP6 EHMT2 TIMM29 ZC3H4 XPO1 BIRC5 TSLIG3A MRPL16 ZNF687 SLC25A13 BYSL NCAPG MRPL39 SART3 RPL7 RPL22 RPS11 OSBPL3 BMS1 MRPL23 FKBP8 BCLAF1 PRKDC SNRNP70 RRAS2 ZNF165 COPG2 PRDX1 NAP1L4 NFE2 RRP12 IMPDH2 YWHAQ TEX10 MATR3 PHGDH ATAD2 SNRPD2 TMEM209 PRPF3 ACTR2 NDUFS8 KLHL6 TOP2A RPL12 POP1 ZC3H18 EPRS1 TCF20 CCDC12 TAF6 VDAC3 BRIX1 NHP2 SF3A1 PCM1 SRSF4 SACK1A RBM22 CACTIN NR2C2 UTP23 EPPK1 ANP32A TUBB2A SYF2 RBBP6 IPO9 PGAM5 EIF3M EIF3K REXO4 NXF1 UTP11 NIFK SF3B1 GNL3 SNRPD1 MRPL10 RBM28 CCDC86 H2BC13 CPSF2 RPL9 KRI1 TUBB2B POLR1C RPAP1 EIF3G TUBB4B TRA2A NUP93 YEATS4 PHF14 NUCLEOLIN RPS3 VIRMA KBTBD3 INTS3 CCAR2 RPS26 WDR55 MRPS18A RAN CDC27 PDIA3 H1-4 BANF1 SRRM1 MCM3 DDX27 KDM5B CSNK2A2 H1-1 LRPPRC GNAI3 BUD13 TRIM21 SPEN RPS28 TPRN SENP3 RPL36 PNISR NOLC1 HIRA GATAD2A EIF4A3 WDR3 STOML2 KRT5 AARS2 MRPL49 BRPF1 MRPS23 TECR ATP1A1 RTRAF EEF1D ZNF592 RFC5 ACTL6A KMT2A CCNQ LUC7L HNRNPC CDC5L IMP3 SSRP1 CLIC1 ESF1 DDX47 RPL10 POLR1A TMEM43 PRMT5 PSMA5 CBX5 POLR2A SMARCC2 URB1 RPL32 KRT1 AIFM1 QKI DIMT1 GPI PRDX6 HDGFL2 NDUFA5 PDCD7 SLC25A12 POLRMT TUBB6 WDR43 SNU13 CCT5 MRPL20 MCM4 MTA1 TBL2 SERPINH1 RBM17 RSL1D1 RRS1 C1orf35 FASN PTBP1 AP2M1 NUP35 ELAVL1 ACTC1 UTP15 GTF3C5 FAF2 H3-4 MTREX LMNA IWS1 PELP1 NDUFB10 HADHA H2BC1 KHDRBS1 WDR36 SART1 SUN1 HACD3 GK3 SURF6 COQ6 SERPINB9 ZRANB2 RFC3 NCOA5 METTL5 EXPH5 DDX56 VDAC1 NDUFS3 IARS1 RPS5 TRIM28 FYTTD1 ZC3HAV1 ARCN1 RTF1 TUBB3 PNN SLC3A2 XRCC1 RFC4 ATRX KPNA4 CBX3 SENP1 SMC3 RBM15 KRT10 SIN3A SGO1 EIF3D RPS16 RAD50 NAT10 SMC1A TRIM41 ATP5MK ZBTB34 CPSF6 MYO18A MYO19 MRPL37 GPATCH4 EIF3CL NUP205 GTF3C4 HSP90AA1 UBAC2 SMARCD1 PSMD5 RPL7A ACIN1 SAFB HNRNPU RPS4X CCNL2 RRP9 SF3B3 MYORG P4HB RPF1 KRT9 PELO BCR WDR5 NUP85 MRPL24 SEC13 RBM25 HSPA1A LUC7L2 DHX15 PCBP2 COPA SLC25A21 STAU2 DARS1 MCM7 NKRF KRT76 CWC15 DDX28 PHIP AQR SETD2 NSD2 RPSA UBR5 RPS27A SPTLC2 SPCS2 YBX1 BAZ2A C1QBP CHD3 FTSJ3 CDCA8 ENO1 WRN CDC40 URB2 UQCRC1 PKLR TIMM23B STT3A PRPF38A EIF2B5 SLC39A7 HSPD1 NDC1 SLTM MFN2 KHSRP MRTO4 EZH2 LLPH KAT8 NOL11 API5 ACTR3 IPO4 ZSCAN1 MYL4 U2AF2 CLSPN RPL18A SLC25A10 DNTTIP2 RANBP9 PRAME SF3B4 RPL24 AKAP8 MRPS26 HDAC1 ABCB7 RPL23 DDX50 PFKP POLDIP3 SUDS3 TUFM TRA2B YWHAZ ERCC2 AAAS SON DHX30 NOSTRIN RTCB IPO7 TASOR2 MEAF6 TFCP2 DRC11 UBAP2L CTPS1 AKAP8L WDR74 POLR1G NUP62 MTCH2 LDHB CBX8 RPL35A CLPX RPL6 NDUFA10 HNRNPA1 GOLGA2 LRIF1 PSMD2 LEO1 DDX18 FCF1 STT3B KIFC1 HNRNPA0 DCAF13 RPP30 ATP5F1A SRSF7 SLX9 RPN1 SYMPK XPOT CCAR1 PPP1CC KLHL40 SFPQ ATP5PB NOC4L HIGD1A GNL2 GADL1 CCT6A PEX14 GINS3 ATP5F1B RBMX NUF2 CANX UTP25 NOP58 ZBTB9 GADD45GIP1 HNRNPF IMMT NOP14 THOC2 HDAC2 NUP88 ISY1 ATP5PO EXOSC4 TENT2 CPSF1 DPF2 AEBP2 OGT GINS1 BPTF MCM6 SRCAP CTR9 CYC1 TMOD3 MAPKAPK2 KRR1 ERAL1 AFG2A SSX1 RPL18 PABPC1 CDC37 MYH9 LONP1 DLD DDX24 EXOSC9 THOC6 CCDC59 SAMM50 MTA3 MRPL38 CHCHD3 ACTG1 BCAS2 RIOK2 CHERP VDAC2 HSPA9 H2AC25 BTK SLC25A11 RAB5C SMC2 MKI67 UTP3 LEMD2 ZC3HC1 PIGS COPG1 YWHAH PHF1 DKC1 GAR1 ABCF2 EIF5B RPS14 EXOSC10 EPS15 TCOF1 VCP WDR77 GTPBP2 RPL8 TIMMDC1 TAF4 PSMD14 LSG1 RPF2 DDX3X NUP160 RPL4 UTP14A CAPZB RFC1 PCNA CDK3 H1-10 CPSF7 EPAS1 VRK2 H2AC21 SPTBN1 TUBA1C ADNP EEF1B2 ANKRD28 HBZ RBBP7 CSE1L ZNF638 MT-ND4 IK SUZ12 SF3B2 DDX39A SRSF9 WRNIP1 FADS1 CHAF1B XPC DHX8 LOC102724594 EBNA1BP2 RANGAP1 ZNF622 PSMC3 KPNA2 MRPL4 HNRNPL SAP18 PTCD3 RSRC2 KIF14 H1-6 CIRSR THRAP3 OIP5 DDX6 NOP2 UCHL5 SRRT GRN PHKG2 MORC3 FXR1 MRPL43 CCNL1 NGDN ACTB PLEC ZNF280C RPLP0 DHX38 TFAM RPL3 SETD1A CENPC SLC25A22 ARHGEF2 ZNF451 RPL13 MIS18BP1 DDX21 LTV1 NSA2 TOE1 SMARCC1 MRPL44 CALU H2BC26 RPL15 EWSR1 KRT18 TMEM33 PRP4K TUBAL3 DYNC1LI1 RCN2 RBBP4 HNRNPCL1 SMARCA5 NUDT21 SFXN1 DDX31 UBA52 KRT2 ATAD3B PLK1 AFF4 MRPL45 CBX4 SLC25A17 PCID2 SPTY2D1 ELOVL5 TIMM23 MBD2 ATP5F1C POLR2B SRP14 PCMT1 LDHA CCDC9 SF3A3 RPS12 RPL19 GPATCH1 MLEC UPF1 HNRNPK ZC3H11A NCLN MDC1 WDR76 CCT7 RPS24 RBM12B KRT19 RBMX2 KLHL24 PPHLN1 KRT77 NKAP PPM1F PCGF6 DDX5 COIL MRPL58 ATP5MG NDUFS2 CLK3 KIF2C SAP30BP ANP32B RFC2 ANAPC7 CORO2A MRPS27 CLASRP NONO SNW1 RPL5 ARHGAP35 PSMC2 MRPL22 HSPB1 EVI5 CHAMP1 KIDINS220 THOC5 SUPT6H TBL3 RPS17 USP42 MRPL11 PHRF1 ARID1A TCERG1 PPIL2 CCT2 AP3B1 CAPN2 HNRNPCL2 MRPS34 NOP16 LIMA1 RPS2 DNAJA3 SRSF5 NOL8 FASTKD3 PDCD11 HNRNPR ASCC3 SEC63 PRPF6 CTNNBL1 NKTR RAI1 SRSF1 ZNF428 PHC2 EIF3F NUMA1 EIF3H CHTOP SPTA1 RPL10A SLU7 EIF4A1 SRSF2 RUVBL1 JADE1 YTHDF2 SAFB2 FBL ILF2 HNRNPM RBM4 UTP20 ATAD3A PSMC5 CCDC71L KPNA1 C16orf54 ANP32E MAPK1 ZC3H13 KPNA3 SERBP1 NUP133 MAD1L1 PQBP1 GPATCH8 TPR KDM2A ERLIN2 CMAS SNRPB ATP6V1H MSH6 BRPF3 GHITM PSMC1 ABCF1 LYN HNRNPLL NOP56 CAPRIN1 FAR1 TFIP11 RPL27A NUP54 RACK1 TLL1 FANCI NAP1L1 DMAP1 RBM6 DNAJC11 LBR SNRNP200 MRPS35 RNPS1 RPLP2 NOC3L SUB1 EIF3I PARP1 DHX37 HP1BP3 EEF1G SUPT16H ASH2L UTP4 SKIC8 RBM39 FUS PSMD3 CAVIN2 ERH PPAN YY1 LIG3 WDR82 MRPL47 SMPD4 GLE1 HNRNPH2 PRPF19 BAZ1A H2BC14 GATAD2B TRIM27 DPM1 KAT6A KIF20A RPL23A RPS25 ORC1 SMARCA1 CDCA2 BRWD1 TAF1 ZMYND8 POLR2C MYO9B POGZ CRNKL1 LARS1 NAMPT SLC25A3 NDUFB4 HNRNPCL4 ATAD2B FUBP3 POLR2E SLC25A31 VARS1 RPS8 MRPL18 INTS12 APOBEC3C NIP7 PRORP RANBP2 KRT14 PPP1R9B RALY ZC3H14 DDX41 DAP3 KMT5C GART EED NIPBL NOP53 CENPB MBOAT7 PPIG SLC25A4 MAGEB2 POLR2D RPL28 WDR18 CPSF3 C11orf98 SURF4 POLD1 MRPL41 NOL10 EHMT1 DDX39B ABCD3 PUM1 DEK RPL11 SYNCRIP NUP155 SSR1 RPL13A DPY30 TTC14 DNAJA1 DCAF7 MRPS7 UQCRC2 ZCCHC10 TNC RIF1 EIF2B3 IGF2BP1 PUM3 HNRNPUL1 OAT LANCL2 SPOUT1 DDB1 H2BC3 RRP8 HNRNPA2B1 ACTN4 STAT3 MOV10 EIF3A SRSF3 RUVBL2 PLRG1 TOP2B NUP188 ADNP2 CBX2 RBM10 SUV39H1 MACROH2A1 BANP HNRNPA3 RPL26 CUL4A MFAP1 H1-2 USP15 HSD17B11 H2BC5 RAB27A SMCHD1 RLF MRPL15 XRN2 CCT3 TBL1XR1 EIF3B MDN1 RMP64 RBM19 RPL27 ELL CHD2 H3-5 UHRF1 HSPA5 RHOT2 ZNF512 NDUFA9 PAXBP1 SNRPD3 MRPS5 UBR4 UBTF NOL9 KAT7 DHCR7 XAB2 ATP2A2 YLPM1 CCDC8 HNRNPD RPN2 MTPAP KPNA6 PTDSS1 EIF3L DHX9 WTAP MAGOHB KRT84 BRD2 ZMYM4 OXSR1 AGK WDR12 ANAPC5 RPS19 DYNC1H1 AHCTF1 RPL14 H2AC1 CBLL1 ABCB10 BOP1 HTATSF1 TUBA1B ARID4B INTS7 RPL7L1 RPS3A EPB41 SP100 ZMYM2 DDX52 H2BC12L WDR46 YWHAG ALG3 MRPS30 MRPS18B SRSF10 MPHOSPH8 DDOST STAU1 IKZF1 RSL24D1 NCBP1 RPL30 SMARCAD1 CAPZA1 XPO5 CAVIN1 PRPF40A PAF1 HSPA8 MRPL13 CAD CHD1 NDUFB5 PSMC6 SENP7 RPL17 NRDC HNRNPH1 GTF2F1 MRPS10 DDX51 CCDC146 CDC73 SLC25A24 RRP15 CDK11A

Column: NIHMS1693706-supplement-2.xlsx-LUC7L2_Co-IP_Mass_Spectrometry-SYMBOL
Caption: wild-type (WT) control in both replicates for LUC7L, LUC7L2, and LUC7L3, respectively (Figure 1D; **Table S1**)
Genes (1286): H3-4 USP42 NUP188 CCT3 NOP10 MEAF6 PTBP1 RPL23A ZBTB33 RRP9 FBL KRT84 HP1BP3 ASCC3 POLR2J2 RPLP2 MRPL49 EIF3H SAP30BP CSDE1 HNRNPUL1 H1-6 ILF3 RBM6 ATP5MF HSPA9 PAXBP1 MRTO4 NDUFA12 CCDC9 ARL1 EPB41 WDR82 SPAG5 POP1 RNH1 MICOS13 SUGP2 DHX37 RPL36 SURF4 RBM25 RPL15 SNRPN RAD18 HSPB1 LUC7L NPM1 SSR1 TSLIG3A HSPA1A HTT ANP32E SRPK2 ANKRD12 PRDX1 USP36 PHF14 ATAD3A APOBEC3B NCOA5 RBM14 RPS27 ACSL3 CD2BP2 ZNF320 DARS1 COPG1 NOC4L ALDOA RBM10 RPF2 PPP1CA TFIP11 SRSF1 LRWD1 KIF14 MRPL43 C1QBP MYO18A LAS1L OGT ELAVL1 TBL3 UQCRC2 POGZ UPF1 TPRN DHX8 MBD3 FTSJ3 CIRSR ZC3H4 MAK16 SCD RPL21 SLC5A7 DPF2 PRP4K CCT2 CDK1 H3-5 RPS3A TCF20 CPSF7 TFRC THOC5 DNAJC9 LTV1 EPRS1 JADE1 SLC25A21 HSP90AB1 SEC61A1 SAGE1 CDC45 POLR2H CFAP20 BMS1 DDX31 EXPH5 KBTBD3 CETN2 CHD4 MBOAT7 ZNF326 IMMT MRPS2 MTREX PHF1 ZMYND8 SMARCC2 TTF1 FUBP3 RPS13 OAT DNAJA3 WDR55 DNAJC11 SF3B3 TMPO CDC73 H1-4 IMP4 USP10 YTHDC1 SMARCD1 AKAP8L GCN1 PNN SF3B1 RFC5 POLDIP3 RRAS2 DDOST TUBAL3 ATP2A2 SAFB2 RPL35A RPL6 ARID4B RPL9 PLK1 FCF1 ACTR3 CDCA2 RRP15 PDS5B DEK MYO19 PCBP2 AEBP2 TIMM23 RPS28 SPOUT1 PPAN ZNHIT2 SETD1A GRWD1 RBM19 CTNNBL1 GINS3 BYSL HNRNPCL4 PUM3 MCM6 NOL6 H2AX RPS5 MRPS27 RPL4 GTPBP2 AQR MTCH1 CAPN2 PDE8A UBR5 NOSTRIN RSF1 RBBP4 CLSPN AKAP8 TUBB4B GSTP1 NIPBL NGDN RFC4 DDB1 RRP12 EIF3G PHF8 EIF3E H2BC5 PCID2 PFKP RPL35 LIMA1 CCDC59 RPL31 RPLP1 NOC2L COPB2 NUMA1 CSNK2A2 FLNA KDM5A CLTC SMC2 RPL22 NDUFA13 ZCCHC8 ZFP91 ISY1 PHB2 NUP210 LMNA UBTF SF3B2 SPTBN1 RPS26 POLD1 NOP16 NPM3 ATRX RPS18 ARCN1 H2AC25 MEPCE BAG2 AP3B1 VDAC2 MAD1L1 H2AC1 CLASRP RRP1B ZNF768 PWP1 TOMM22 CDK11A MRPL47 PAF1 APOBEC3C DDX51 RRP1 KRT10 XPC DDX46 MRPS26 SCO2 THOC2 UTP14A BLM NKTR NVL DDX18 KRT19 YEATS4 SLC25A31 HNRNPM KDM5B MRPL3 MPHOSPH10 RBMX2 CDC5L IGF2BP3 MRPS17 HNRNPUL2 TUBA1C UTP18 MCU KRT2 ZNF592 TRIP13 CBX3 RCN2 HNRNPA1L2 MGST3 IPO7 NAP1L4 SLC25A11 ZNF512 THRAP3 IK NAT10 SSR4 NOM1 DDX1 EIF3A CPSF3 RAD21 POLR2B TSR1 RPL23 SRSF2 SNU13 SLC25A3 TAF15 RACGAP1 SLC25A12 MCM3 CBX2 TAF1 NOL11 ZW10 RPS27A HNRNPD KIDINS220 ATP1A1 SNRPD3 RPS17 XAB2 ZC3HC1 RPS23 ATP5MG GAPDH NIP7 POLD3 RANBP2 MRPL4 TIMMDC1 H2BC18 SRSF4 MRPL58 THOC1 LLPH LRPPRC RPL12 DDX39B KHDRBS1 RPS15A GTF3C5 HNRNPA2B1 MRPL22 XRN2 RPS15 RNPC3 SMARCA5 ZC3H18 TUBB6 CMAS LONP1 SSX1 RAD23B TAF4 KRT76 RPS2 SNRPA TRA2B WDR75 AUP1 DDX41 SNRPD2 SRSF8 SRSF7 CCT6A ERCC2 BAZ2A NDUFS8 ACAD9 MRPS23 HIRA HCFC1 TOP2A H2BC12L CSE1L RHOT2 AIFM1 HDGFL2 CENPF RPS9 FAR1 HNRNPC NDUFV2 HNRNPDL TOE1 RPL7L1 DRC11 SLC39A7 UTP3 MRPL9 PSMB2 PDS5A EP400 NOL10 PHKG2 CTDSPL2 SFXN4 EIF4A3 NDUFA5 RUVBL2 HNRNPLL SAMM50 PABPC1 HM13 SRSF11 UTP6 ZFR NOP2 MRPL39 ZNF687 MGA VPS72 GLE1 EIF6 KRT1 DKC1 PPP1R35 ATAD2B RPS24 AFG2A MACROH2A1 CHD1 EEF1D MRPL2 TRIM31 NDUFA10 ATP5PO ANKRD28 CAND1 RPL24 AKAP9 RPS14 HNRNPA3 MRPS31 AP3M1 RPL5 CKAP2 NUP107 MLLT10 LIG3 MCM5 COPG2 RCC2 ZC3HAV1 RHOG RPS8 RBM15 IARS1 NOP56 ATAD3B GATAD2B KPNA3 NOP14 CBX8 ZRANB2 AGK EBNA1BP2 USP39 PSMC5 VDAC1 AP2M1 NCBP3 STAU1 INTS1 SRP14 H2AC21 PRPF19 IQGAP2 MAGOHB RPL17 CAPRIN1 BCAS2 PSMD5 RBBP7 CBX1 NOL9 MAGEC1 RACK1 RPN1 NSD2 CIZ1 MRPL23 HNRNPCL1 KIFC1 AFG3L2 MRPL24 RCOR1 FANCD2 RPS7 KPNA4 EIF3I MCM4 H2BC3 TOMM40 WDR36 MAPKAPK2 NOLC1 NSUN2 ATP6V1A DDX3X TUBA4A RPL13 MCM2 H1-1 MRPS5 KRT14 ESF1 DDX5 RARS1 NDUFB5 MFAP1 RPS11 DDX28 RANBP9 KPNB1 SRSF3 NCLN COPA TOP2B SMARCA4 MRPS28 BUD13 TNPO3 HNRNPH1 ZNF451 UTP15 POLR1C AGPAT5 FIP1L1 CCT5 MTF2 TECR FLNC NSA2 ANP32B EIF5B SMCHD1 SLC25A13 NCAPG CDK3 POLR2E HSPD1 EIF2B5 MLLT1 RPSA ARID1A H2AZ1 SYNCRIP CAPZA1 NUP62 RPL13A RBMXL1 AKAP1 SUPT5H DDX6 SCAF1 SLX9 RRS1 RCL1 RNPS1 CDC16 HEATR1 ANAPC5 CBX5 IPO4 PPM1F SUN1 TIMM17B MRPS34 SART3 MRPS18A ABCD3 KEAP1 SAFB NKRF TMEM33 TUBB2A WDR18 BRPF3 TPR MRPL18 SLC25A4 BTK SLC25A5 ECSIT MRPL28 SLTM STT3B ARIH1 HACD3 UTP4 EIF3M NUP205 ADNP2 WDR43 SDHA H2BC1 SART1 PYCR2 MTIF2 CCDC170 RFC3 SDAD1 TIAL1 AATF DDX56 HNRNPR BRWD1 BCR MMS19 PGAM5 PLAA NUP35 DDX10 H2BC15 CHTOP DDX52 HDAC1 MRPL38 SUZ12 METTL5 ABT1 PES1 KAT6A RPL14 SYMPK CCT4 PPP1CC XPO5 PDIA3 KRT18 NAMPT BANP CPSF2 KIF22 EIF3F RSL1D1 TENT2 EEF1G MRPS9 SLC25A1 CDC40 EED RBM17 U2SURP RBM28 RBM34 AVL9 ARHGEF2 NOL7 EHD1 BRPF1 STAT5A DDX21 GADD45GIP1 PRPF40A DHX9 SMC1A HSP90B1 SUDS3 RIOX1 LBR SUPT4H1 NUP133 MRPL13 MRPL50 RIOK1 POLR1B MRPS30 MRPS15 NIFK MT-ATP6 MYH10 LYAR ASNS RPS20 PPP2R1A PDHB IKZF1 DDX39A IPO5 EZH2 PNO1 CCNQ RPL37A DDX42 STT3A RAB5C MTCH2 ATP5F1A PARP2 GEMIN4 NUP85 PPIG KIF2C SET RALY NCBP1 RAP1B CALU ZNF428 RAI1 PKP3 SUV39H2 SPCS2 HNRNPU MRPL45 URB1 SAP18 KAT7 FXR1 CLK3 CHCHD3 POLRMT NUDT21 GINS1 YWHAZ CENPB BAZ1B CTPS1 MBD2 SIN3A ERAL1 SMARCA2 TOR1AIP1 RPL10A HNRNPH3 SLC25A6 TCP1 DHCR7 SEC13 SRRT LANCL2 XRCC6 NDUFA9 POLR1A CPSF4 ALDH18A1 SNRNP35 YBX1 TIMM44 RUVBL1 GRN CDCA8 BRIX1 LMNB2 PTCD3 P4HB NHP2 MRPL10 MRPL20 CCNL1 PPIA SPTA1 SRRM2 GTPBP4 H2BC17 UHRF1 PRPF8 MTPAP ACTL6A CAPZB AFG2B YTHDF2 HTATSF1 LRIF1 AURKB XRCC5 LDHB EXOSC10 PELP1 KMT5C RBM22 ARAF PSMD3 SLC16A1 WBP11 ACIN1 SRSF5 ZC3H11A CORO2A POLR2D KMT2A RIF1 UTP20 XPOT EIF4A1 HNRNPH2 SRCAP WDR3 C1orf35 NOC3L DLAT VARS1 AFF4 H1-5 NDC1 MYL4 KPNA6 MRPS35 EEF2 PPP1R9B SFXN1 ZNF165 LUC7L3 LEO1 RMDN3 DNMT3A TRRAP NUP37 DIMT1 MYBBP1A PPIL2 HNRNPCL2 RPS4X C16orf54 EHMT2 SUPT6H DDX47 PCGF6 KHSRP MTA3 UFL1 AKAP17A KRT8 HBG1 HSPA5 VIM VCP OSBPL3 RBM39 KLHL24 ATP5F1C NDUFS1 SPTY2D1 INTS3 NOP53 IMPDH2 CCDC146 TBL2 SRSF6 XPO1 ERH OXA1L AGL MTA2 CLK2 RPL8 PPIL4 RPL7 MOV10 CCAR1 CACTIN TNPO1 FLOT1 SNRPB CWC22 CHERP SLC25A24 THOC6 SNRNP70 ORC1 MRPL19 EIF3K PDCD11 SYF2 MPHOSPH8 WTAP H1-2 DHX30 SP100 MCM7 ANAPC1 PRPF38A NUP93 CTCF SUPT16H FUS MCM3AP CDC37 VIRMA PKM C11orf98 NONO HSPA8 RCC1 DDX54 TLL1 EHMT1 ZNF518B CCDC47 MYH9 CTCFL MGST1 PABPN1 NUP98 RPL19 RRP8 GTF2H1 NKAP ZNF106 MDN1 YLPM1 KDM2A GTF3C1 PRPF31 SMPD4 GTF2F1 TUBB3 KLHL40 UQCRFS1 SRP72 ZC3H13 SRSF9 FYTTD1 TASOR MORC3 CSNK2A1 SENP3 SKIC8 FANCI NDUFS3 ABCB7 EMD KIF11 SENP1 REXO4 PRKDC DYNC1LI1 ATAD2 TRIM41 CLIC1 RAN GTF2H4 POLR2A CCDC12 CCNL2 DCAF1 HDAC2 FASTKD4 CTR9 RPL11 GHITM IMP3 SEC63 GAR1 RBBP6 LYN LSG1 EDC3 MRPL11 EFTUD2 BUB3 PDCD7 WDR76 TCOF1 RNF2 RRP7A VDAC3 MRPS10 MSH6 SF3A3 SACK1A SNX9 COPB1 MAGEB2 ATP6V1H NDUFS2 ARHGAP35 SFPQ AAAS MYO1D SLU7 HIGD1A PRMT5 NUF2 PHKA2 SNW1 PHIP TKT ZMYM3 CHAF1B MSN ATP5PB TUFM WDR74 HMG20A TAF6 USP48 POLR1G ZNF638 DDX50 MTA1 TRAP1 EIF3D KRT5 ENO1 REPIN1 PLRG1 DMAP1 TOR4A BOP1 UTP11 HNRNPA1 RBM8A STAG2 DHX15 H2BC11 TFCP2 SMARCD2 RBMX RPL18 NUP160 CLPTM1 FASTKD2 TRIM27 SLC1A5 XRCC1 PRPF4 BABAM2 NUP153 PML TUBA1B RFC1 MKI67 CBLL1 IPO9 WDR12 DDX27 KDM1A NUP155 URB2 TASOR2 GTF3C4 CAVIN1 SRRM1 SF3A1 PRSS3 CRNKL1 OXSR1 H2BC13 PAK1IP1 DHX35 RAB27A POLR2C H1-10 SMARCA1 MAPK1 SON MFN2 GNL2 TRIM28 ZMYM4 CENPC LMNB1 TNC RPS6 GTF3C3 DDX24 ERLIN2 PPIL1 UTP25 VAPA ANAPC7 BPTF SRP68 NAP1L1 KIF20A PTCD1 PCMT1 LUC7L2 CHAMP1 RPS3 MDC1 EIF3CL CHD3 RPS19 MRPS7 RBM4 SURF6 KRR1 GPATCH8 EXOSC9 DGAT1 ATP5F1B ZNF22 MRPS21 RIOK2 NUP54 RTF1 CPSF6 ABCE1 TRA2A RSL24D1 MSH2 NUP58 NDUFB10 DDX17 PAICS HNRNPK GPATCH4 RPL7A RPL18A IGF2BP1 KRT9 PCM1 CUL4A INCENP DBN1 STAT3 KPNA2 AHNAK SUV39H1 CEBPZ CCT8 RPL10 BCLAF1 CCDC86 EIF3B CCDC8 WDR33 MRPL37 KRTCAP2 PRPF3 RBBP5 DDX23 KRI1 HNRNPL PRAME FERMT3 RPL30 PKLR G3BP1 GNL3 TRIM21 RPL3 ADNP AHCTF1 RMP64 LARS1 RLF RTCB UBAP2L TARDBP SNRPD1 GANAB GFPT1 POLR2G SMARCC1 WDR5 SSRP1 HBZ IWS1 ZC3H14 MYO9B CLPX TBL1XR1 KPNA1 CCAR2 DYNC1H1 ZNF800 RPL29 CPSF1 SNRNP200 ZCCHC10 MRPS14 ABCF2 NUCLEOLIN PNISR CYC1 SLC25A10 EWSR1 SMARCAD1 MYORG PCBP1 PRDX6 RANGAP1 YWHAQ TUBB GPATCH1 NOL8 ANAPC2 CSNK2B H1-3 MRPS22 SERPINH1 RFC2 ABCB10 RPS16 ACTG1 SF3B4 CHD2 RPL27A DAP3 MRPL44 EPAS1 RPL27 MATR3 SRSF10 RPL32 RPN2 PHB1 COIL RPL26 ACTB LARP4B IRAK1 CDC23 ACTN4 ILF2 DHX38 MRPL15 SLC3A2 SNRNP40 GOLGA2 FARSA HSP90AA1 RSRC2 STAT1 HNRNPF LDHA DNTTIP2 ZNF280C HADHA ESS2 CDK5RAP3 SGO1 RBM12B PHGDH LOC102724594 BANF1 BRD2 TUBB2B MRPL16 HBG2 YY1 RO60 PRPF6 EIF3L U2AF2 DCAF13 PSMD2 SLC25A22 CAD CCDC71L MRPL21 PBRM1 PSMC4 NOP58 RPAP1 SMC3 SUB1 FASTKD3 PARP1 MRPS18B POLR3A GATAD2A ELL SPEN PRDX3 RPF1 COQ6 FASN SNRPE RPLP0 LEMD2 TP53BP1 PHKA1 KIF5C SLC7A5 BAZ1A NUP88 UQCRC1 ADAR H2BC14 UBA52
